Paper: PMC4794317
Gene lists read by software from the paper's tables and supplementary files (Rummagene). Names were converted to human gene symbols, whatever the organism studied; row order is not kept.

Column: v1.xml-Table_2-Gene
Genes (26): CCDC39 CCDC40 CCNO CFAP298 DNAAF11 DNAAF19 DNAAF4 DNAAF5 DNAH11 DNAH5 DNAH8 DNAI1 DNAI2 DNAL1 HYDIN MCIDAS ODAD1 ODAD2 ODAD3 OFD1 RPGR RSPH1 RSPH4A RSPH9 SPAG1 ZMYND10
